Source: Rummagene, which extracts columns of genes from supplementary tables. Genes are given as human symbols even where the study used another organism, and not in the table's order.

Genes (8): ASXL1 DNMT3A IDH1 TP53 IDH2 ABL1 TET2 NPM1
Column: 41598_2025_4139_MOESM1_ESM.docx-1-Unnamed_0

Paper: PMC12144250
